Paper: PMC13740613
Source: Rummagene, which extracts columns of genes from supplementary tables. Genes are given as human symbols even where the study used another organism, and not in the table's order.

Column: v1.xml-TABLE_1-Regulators
Genes (20): YTHDF1 YTHDC2 METTL17 METTL3 FTO YTHDF3 ZCCHC4 PCIF1 METTL16 EIF3A YTHDF2 RBMX ALKBH5 METTL5 ZC3H13 WTAP METTL14 YTHDC1 HNRNPA2B1 HNRNPC
